Paper: PMC11571809
Source: Rummagene, which extracts columns of genes from supplementary tables. Genes are given as human symbols even where the study used another organism, and not in the table's order.

Column: 1572.nxml-TABLE_1-Target
Genes (10): MAT2A, ZNF416, JUND, ZNF57, GAPDH, DUSP1, JUN, BRF2, RPL35, NETO2

Column: 1572.nxml-TABLE_2-Target
Genes (7): RPS20, N4BP2, RPS3, CNOT3, EDF1, CNOT4, ZNF598
